Paper: PMC12463958
Gene lists read by software from the paper's tables and supplementary files (Rummagene). Names were converted to human gene symbols, whatever the organism studied; row order is not kept.

Column: Table1.docx-0-Antibody
Genes (6): CD4, CD19, CD8A, FCER2, PDPN, CR2
